Gene lists read by software from the paper's tables and supplementary files (Rummagene). Names were converted to human gene symbols, whatever the organism studied; row order is not kept.

Genes (10): CALR, CPE, ENO1, GJA1, MSN, PCOLCE, PPIB, S100A11, SPARC, UBC
Column: elife-83768-supp1.docx-0-Gene
Caption: CPE, GJA1, S100A11, HISTONE H4, and PPIB that were highly expressed in OS cells (**Supplementary file 1**)  List of seven selected proteins that were expressed higher in sarcoma tissues than the normal tissues in the TCGA dataset

Paper: PMC10030111
